Paper: PMC3493880
Source: Rummagene, which extracts columns of genes from supplementary tables. Genes are given as human symbols even where the study used another organism, and not in the table's order.

Column: v1.xml-Table_II-Gene; v1.xml-Table_III-Gene_symbol
Genes (18): SRSF11, LSAMP, CD44, SPTLC1, KBTBD2, FOXN3, CYP19A1, TUBGCP3, DISC1, CD300LB, COL14A1, CDH13, DSC2, MARCHF1, MBNL2, MYO3A, NPR3, ASIC2
